Gene lists read by software from the paper's tables and supplementary files (Rummagene). Names were converted to human gene symbols, whatever the organism studied; row order is not kept.

Genes (6): AGPAT3 EIF2B5 HERC2 IRF4 OCA2 SLC45A2
Column: 42003_2023_Article_4836.nxml--Unnamed_7
Caption: to these regions, we found 4 credible SNPs that had suggestive significance (P-value < **1**)  Summary statistics of summary statistics of Df-associated SNPs and its nearest located geneEIF2B5SLC45A2IRF4RDH5/ORMLD2HERC2OCA2AGPAT3

Paper: PMC10185685
